Paper: PMC9927364 (part 1 of 2)
Source: Rummagene, which extracts columns of genes from supplementary tables. Genes are given as human symbols even where the study used another organism, and not in the table's order.

Column: spectrum.04932-22-s0002.xlsx-cluster1-Unnamed_0
Genes (722): SMARCD3, ABHD8, RBFOX2, ZNF680, ERLIN1, SERINC5, CDK16, WDR74, RAB10, ATG3, PPT2, SULT1A1, STAG2, THOC1, RBM23, TLR9, PEX5, THAP11, NCOA5, NDUFAF7, PCDHGA11, DERL1, PAPOLA, U2SURP, BRWD1, MDP1, PVRIG, LLGL1, IRF2BP1, RNASEH2C, TFIP11, DCAF16, ASAP3, SUSD3, PSKH1, COMMD7, CCDC66, PCDHGB4, C9orf78, CHTOP, ZBTB12, ARHGEF39, DCUN1D2, SMTN, DHX40, PPIP5K2, LYRM2, CARNMT1, TAF11, PCDHGA4, OSBPL11, DCP2, FANCA, MME, HSBP1, UTP14C, PHF20L1, SENP2, ANKRD13B, TBCB, ZBTB2, ATP6V0A2, CHAMP1, TM9SF4, TUBB3, RNF138, WRNIP1, NADK2, PRELID3A, ACTR10, SYPL1, ECE2, WDR73, PELI1, SIGMAR1, TUBA1A, TP53RK, C2orf68, HNRNPDL, ACY3, ZFR, INTS10, DCUN1D1, PTP4A1, KPNA1, GALK1, OGG1, FBXW8, MTF2, TFDP2, ZNF37A, CCDC69, TTC19, CIAO1, CAMK2D, MEF2B, SMG7, SSX2IP, DDX55, SPRYD7, FASTKD3, CHCHD7, NOL9, REX1BD, PPM1E, ANKFY1, RPS6KB1, HCFC1, PCDHGA1, MORC2, FAM167A, UBL4A, YAE1, ZNF594, DCK, TGFBR1, ANKLE1, PTS, LIN9, RAD1, STK24, MZT1, USP11, LSM14A, THOC6, CUL4A, ASXL1, TUBGCP4, VPS36, DTX1, SLC29A1, NPAS1, AZGP1, NGDN, TMTC4, PIGT, NUDT15, PARP2, DYRK2, STIM2, CBS, XRCC1, EBAG9, BIK, CDKN2A, MED25, COQ8A, CIAO3, EPN2, DIPK1A, PRDM10, ISCA1, ZFTA, KAT8, MED22, ANKRD40, UCP2, TOP3B, ARHGAP35, METTL23, UQCC3, DDRGK1, MOAP1, RUBCNL, TECR, ORC2, RBM26, TRIB3, FOXRED2, PKN1, NARS1, PAK2, SLC37A4, DHRS2, UBP1, NUCKS1, CPSF7, NFATC2IP, SOX12, DSN1, CHD8, BCR, E4F1, FCF1, TAF1B, UBQLN1, REXO2, TRIM41, ZNF121, BRD8, HNRNPH2, ADORA2B, RTN4IP1, CUTC, CBX8, DPY19L1, CDK14, TERF2, DYNC1H1, KCTD7, PCDHGA2, AJM1, FAM220A, CDC5L, ZNF644, CCNT1, DZIP3, RMI2, NMU, PPP4R1, TRIM65, PCBP1, PIK3R4, MYO9A, SDR39U1, WDR70, CLINT1, TOP1MT, GDE1, RFC4, NAA50, DHX38, SPRING1, QSER1, MEPCE, ZNF714, HIRA, ZNF675, COPRS, SPIN1, KANSL2, PCID2, RPL39L, NEMP1, CTDSPL2, TMEM33, PHF14, SENP5, NANP, WNK2, SMIM20, TATDN3, IFT80, PCDHGC5, RNASEH2B, RMI1, EZR, PPIL2, IREB2, GCLC, AHCTF1, CNBP, RMND5A, TASOR2, SLC20A1, ACTL6A, NOL8, SWAP70, PRR3, FXR2, RIF1, HYPK, PCDHGB5, EIF5, THAP12, RHEB, GET1, VAMP8, XPNPEP1, ERAP2, LTB, ELL3, PTPN18, UPF3A, NECAB3, HACD2, CHRAC1, OCEL1, CCDC127, C1orf35, DNASE1, NCOA7, PODXL, NCAPH2, ZNF24, RNF20, SNTA1, TAF7, EPN1, CARMIL3, SFXN2, HRK, LRWD1, USP1, PCDHGB1, LIMK2, JAKMIP2, PDS5A, EHMT2, BAG5, KIAA0040, PCDHGA7, SLCO3A1, MAPRE1, ELF2, ID3, DBR1, PRDM15, CDC34, PCDHGA12, B3GNT4, AP1AR, ALDH5A1, CHAC1, FBXO9, ENDOD1, POLE3, BTBD3, PPP3R1, IFT52, ECT2, ATF5, COQ10A, RAP1GAP2, ASB13, TERF1, PET117, ORMDL2, BLTP3A, PCDHGB7, DEPTOR, ATP1A3, HDAC7, OTUD4, RIMOC1, MED20, C5orf24, KRI1, SLC3A2, IMP4, RCBTB1, NDRG3, PALLD, USP37, PM20D2, DHX36, PCDHGB2, ARHGEF18, USP36, TXLNG, PRP4K, KLHL5, BZW2, CDC25B, IQCB1, MCM8, ZXDC, TPD52, PCDHGA3, RFK, ZFP62, ACTR5, UBALD1, CCND3, AGBL5, PPIF, MBTD1, BCL7A, PPP2R3B, MDN1, PLA2G12A, LPP, PEX1, SLF1, PCDHGC3, PCDHGB3, RASSF6, NUP153, DOCK9, GGNBP2, YWHAZ, CLIC4, NGRN, HNRNPH3, SMAD5, RPE, TAF9B, IPO7, HM13, RITA1, STXBP6, ACSF3, ZZZ3, TUBGCP3, HNRNPH1, PGRMC1, CEBPG, SAPCD2, SLC7A5, NELFE, CUL1, DUS3L, ING1, ZNF721, DIAPH1, NSFL1C, ZFP91, CIZ1, NUGGC, KCNMB4, MRPL55, ABHD3, FAM20B, ALKBH2, NAA25, MOCS2, ST14, DNTTIP1, STS, CHEK2, PAGR1, PALD1, UBA2, MTRR, MRFAP1L1, ARMC8, SON, CNOT2, PCDHGB6, ZCCHC10, E2F2, PUM2, ARFGEF2, CD79B, ZC3H8, ZNF141, PPP6R1, SPTAN1, SMIM14, NFATC4, DSTN, PACSIN1, SNRNP27, PAPSS1, ZNF764, MTFR1, CIPC, CAB39L, GPT2, ZMYM3, SCD5, ANKS6, CASP2, SLC68A1, SLC2A5, TMED1, ABHD11, PSMF1, SNRNP48, RIMS3, LRIG1, LGALS3BP, TXNDC16, TCHP, BLOC1S5, ABCC5, HAUS6, ZNF106, E2F5, BCL6, TAPT1, KCTD9, SMARCA4, RBM12B, SETD7, LMO4, ZNF747, WDR82, MXRA8, CDC16, RFC1, B3GALT6, ZNF138, PCDHGA10, VPREB3, ZNF740, AVIL, MTG1, LIG4, TASOR, PAQR3, PTBP2, LEMD3, MOB1B, SCAMP1, NSRP1, DCTN4, PRKCI, TNFRSF21, TMEM181, PCMT1, TCF20, IGF2BP2, ARIH2, RIPOR2, CHIC2, GALNT14, ZNF92, ZNF273, HMCES, NFYC, CAT, TAS1R3, MFNG, PREPL, CD38, GNAL, DNAJC10, DNMT1, USP7, ZNF639, ZFAND4, USP30, MGA, YOD1, NXPH4, SLC43A1, CKLF, ATP9B, ZNF664, RNF187, GCHFR, TNNI1, HAX1, C5orf34, NT5M, MYBL1, MGME1, LMBR1, AIM2, SPIN4, BMP7, GMCL1, TRIM14, DNAJC19, NREP, MRE11, LSR, TBC1D1, ZCCHC7, TAB1, BACH2, GTF2A1, USE1, RAB27B, SHISA9, B4GAT1, FAIM, DESI2, INKA1, USP53, SRRD, KLHDC3, ZC3H13, ARL11, ABCB4, GPLD1, LTB4R, SIKE1, LEF1, PRKAR2B, NLRP11, SBDS, KCNK12, MAVS, RPP21, DIS3L, NOSIP, BCL2L1, MCUB, FKBP5, VPS33A, DHX34, SGPP1, PRKAR1B, NEK4, NUFIP2, CTCF, RUMY4, PCNP, E2F1, RNF144B, PAQR4, RRM2B, GPER1, VHL, MPHOSPH9, ENAH, TTI1, CLSTN1, ATF4, PRRC2A, TPX2, HP1BP3, PLEKHF2, FBXO45, TBC1D4, HASPIN, USP2, MFAP3, SPRED2, USP34, RALGPS2, PAK4, FAM120AOS, ARHGAP19, MTMR12, ARGLU1, OR51B5, CFAP73, ZNF101, SETDB2, JADE1, KDM1B, ATP6V1A, ACP3, CUX1, CTNNB1, UPF1, PBK, RBM8A, S1PR2, HLTF, MTPN, SLC16A10, RTN3, SRSF11, PDRG1, MCFD2, IFRD1, NFRKB, ALG11, CD3G, BORCS8-MEF2B, KAT2A, GPR18, GNB1, LIN28B, SPINT2, FOXO6, EIF2B5, CCDC117, SMNDC1, BLOC1S6, MIS18BP1, NDUFAF6, TBC1D14, PCDHGA6, OAZ2, CHORDC1, HAUS5, MNS1, MRFAP1, SIRT1, STRN4, CHD7, SLC41A3, ITPR3, RPRD1B, CD2BP2, CD81, ELOVL6, RASL10B, CEP57L1, SPECC1L, ZNF302, ASNS, TOP2B, MSH6, DAAM1, SETD1A, PCDHGC4, DNMT3B, CFL2, ZBTB39, SLC35E3, YTHDF3, DNAJB4, CDCA7L, NUDT8, CZIB, TMEM141, AFF3, TOPBP1, SLX4, DDX11, CKAP2, WASF1, FAR1, ZDHHC4, MKKS, STXBP1, ACYP1, MSI2, PCDHGA9, MED1, RALGAPB, EID2, HDDC3, ARL15, TRAM1, CCNE2, SLC41A1, SLC4A1AP, TRIB2, PCDHGA5, MAPRE2, CDK5RAP1, FBXO41, FAM241A, ZNF48, ACKR4

Column: spectrum.04932-22-s0002.xlsx-cluster2-Unnamed_0
Genes (377): NEDD9, CREB3L2, CD80, TCF7, BHLHA15, AP2A1, CEPT1, TTC3, SSR4, SEC24D, GPATCH2L, PPP2R3C, NNT, ARHGAP6, TCEAL3, CD48, FBXW7, A1BG, TVP23B, ATF2, NMT2, IKZF2, QNG1, OTUD7B, GMPPA, LAT2, SEC23B, TXNDC15, ZNRF1, POLR3D, TM7SF3, CRYL1, MBNL3, TRIM69, MSRB1, BAIAP2L1, RPL34, ARHGAP10, ASL, SPAG1, ST3GAL2, LONP2, UHMK1, ARFGAP1, NLRP2, ARID3A, ZBTB32, RNF103, SERPINH1, WDR13, AP3S1, CLIC2, NIPAL2, RAB9A, CUL7, HSP90B1, SLC1A1, AIP, SVIP, TREML2, SNX11, MKRN2, SYNPO, CHI3L2, IKBIP, CBLN3, RALB, NUDT18, DOK4, PCBD1, SPTBN1, C12orf75, DSE, WNT10A, CHST2, HMSD, ZEB1, TM2D3, PFN2, TSPAN31, UFSP2, ZSCAN9, ABCA5, CNN3, SEC11A, VLDLR, TMEM214, SEMA4A, RUSF1, MAGEH1, PRXL2A, NUDT4, LMAN2, ST3GAL6, UAP1, CLIP2, RCBTB2, UBE2E3, SLC39A1, TMEM263, FAM174B, WIPI1, TXNDC11, YIPF4, USP48, RHOBTB3, HTRA2, MCOLN2, B3GNT2, EMID1, TNIK, F11R, SEC24C, TET3, NFE2L3, ZC3H12C, ARF1, SGPP2, STAP2, FOXP4, KDELR2, CDK7, FAM174A, CCND2, RGS3, GLS, CSDE1, LY75-CD302, NECAP2, GLDC, ORMDL3, WDR54, ALKBH7, HAAO, TEC, CCL22, BMP8B, IL32, SGMS1, PDCD4, RAP1A, UXT, CHST14, RPL9, DTX3, PAQR7, EXOC4, CDK6, TMEM258, MGLL, SCOC, CNTNAP1, PECR, TP73, MOGS, GCH1, SREBF2, FAS, UBD, FANCL, CLEC17A, SLC39A7, PSMB10, MID1IP1, P3H1, BATF3, CORO7, NID1, MACC1, TMEM243, DUSP16, ZFAND1, ALPK2, GOLT1B, DNAJB9, EVI5L, SLAIN1, RPL13, STARD4, GOLGA8A, NR3C1, BNIP3, ERO1B, CRELD2, CYTH3, KIF21A, PHPT1, PMM1, TXNDC5, TBXT, TNFSF9, PRRC1, CAMSAP2, PIEZO2, ESAM, SLC25A6, ZC3HAV1L, RFLNB, SRPRA, SLC33A1, DPCD, ILRUN, SUN1, ILDR1, TOR4A, ZC3H7A, AFDN, ENPP4, PPM1A, NCK2, DNASE1L3, PHTF1, FSTL3, B4GALT6, TMED9, FBXO33, MB21D2, ARHGEF12, FSBP, FDXR, CPNE8, NRDC, GLT1D1, WBP1, C20orf204, TMED10, DOCK2, KIF1C, MED26, ERLEC1, SCT, PSMB8, IL10, RRAD, COPA, IL1R2, BLVRA, NT5DC1, RNF157, TFG, ISOC1, NHLRC3, PRRX1, PTPN13, SOX4, CHDH, SLAMF1, FSCN1, GOLGA8B, LY75, EML2, STARD13, PTEN, CD274, NEK6, RAB3GAP2, DIP2B, MALT1, PDXDC1, GFPT1, SEC31A, UBXN7, ARID3B, DHRS7, CR2, NSMCE3, CD200, CCDC74B, CD28, MANEA, PRRT3, RHOV, RPL8, EBI3, PRR7, YIPF2, SOX9, NIBAN1, TOX2, C8orf88, SEC24A, USO1, GOLGA3, MAL, IL18R1, KSR1, ZMAT3, ATP5MC2, B3GNT9, ZFYVE21, DHTKD1, BMAL2, TACC1, PAK1, TMEM101, CCNG1, CDC50A, GIPR, ITM2C, COL9A2, PARVB, NME3, ICAM3, GALNT10, SFT2D1, VASH2, ANKIB1, VPS33B, KIAA2013, SEMA4C, MVD, MARCKS, EED, TSPAN12, P4HB, TTC12, RPL10, STING1, EDA2R, CKAP4, TNFRSF13B, ZNF277, MKNK2, DTX4, DNAJC3, FLVCR1, AMZ2, CDK5R1, CTBP1, PASK, SLC71A1, INSIG2, COMMD6, UGT2B17, AGPAT3, CORO7-PAM16, ELL2, SH3PXD2A, TAF1D, PIGR, BAD, RAD54B, MANF, OST4, MYDGF, MIF, CHPF2, DSG2, LPGAT1, BCKDHA, GBF1, ANKRD37, DNAJB14, CD70, CAMK4, LAMP3, LY86, TIMD4, GPHN, SLC25A1, CRYZ, STC2, IL17RB, IDH2, MAP2K2, EIF2AK4, TRAPPC12, FBXL8, RGS14, GLCCI1, ITM2A, PTK2B, PIM2, MGAT3, TMEM9, FEZ1, RNF208

Column: spectrum.04932-22-s0002.xlsx-cluster3-Unnamed_0
Genes (827): CSTPP1, MRPS2, METTL5, PSMC4, NELFB, BABAM1, NEU3, EARS2, TRIAP1, IARS2, TXNDC9, NDUFA11, AK2, CEP55, RNF126, EEF2KMT, SLC25A12, PSMD14, CYP51A1, HNRNPA1, AIFM1, MTA1, COQ9, NIT2, PLRG1, PPAN, CHID1, ERCC2, ATIC, SLC25A39, MRPS16, PIF1, RCL1, DCAF13, SKA3, KIF20A, PPP2R1B, NANS, RAE1, SNF8, KIF3B, NUTF2, ACOT8, SMIM11, ARF3, PSMG2, NDUFS3, NUP93, ATP5MG, PDAP1, COX10, NOP16, NDUFS8, VARS1, ATP5PD, RBM4, PARPBP, ARV1, BTF3, UBE2A, EXOSC1, NUP37, NIPSNAP1, ATP5PB, IMP3, EFTUD2, VDAC2, LMNB2, RABL6, RPS6KB2, TUBB, MRPS11, BFAR, FARS2, POLR1F, PSMC1, SPATA24, CWC15, MRPL11, TSLIG3A, RIC8A, MRPL44, NOPCHAP1, C19orf47, PRCC, ZBED4, APEX1, DNAJA2, NOMO1, NPM1, CHST10, LSM6, DDB1, DERA, ZDHHC16, ZMAT2, ASPSCR1, EIF2S3, ZCCHC3, SFXN4, TOR3A, UQCRFS1, MTFR2, TRAPPC4, MRPS33, GTF2H2, GTF3A, SHQ1, MRPL27, CLNS1A, ATP5MJ, GINS4, ACOT7, NDUFA10, BPNT1, GTF2H1, TEX9, LSM4, ATP1A1, IMPDH2, RIDA, ATP5F1A, PGP, IWS1, ZNHIT6, RFC3, NOC3L, ATP5ME, LDAH, SAMM50, TFB2M, FASTKD4, EXO1, OCIAD1, MRPS15, PHB2, ACAD8, CCDC85B, DLST, PLEKHH3, BAG1, NEK9, CDKN2C, JPT1, GNL3, RRM1, NUDT1, CCNB2, OXCT1, TIMM29, COX6B1, NDUFS4, DHDDS, ASNSD1, POLR1E, NDUFA7, SLC7A6OS, METTL13, ACTR2, KIF20B, NAA38, RABEPK, BCAT2, PWP1, PSMA2, EIF4E2, COQ4, PPA1, SLC39A3, SAAL1, UBE2E2, ACTR3, DHX33, UBA1, POLR3H, DNPH1, IMMP1L, NUP50, LARGE1, UBL5, BUB3, ARHGAP11B, SLC25A3, USP5, NDUFB6, HSCB, NOC4L, MFN2, GTF2A2, BUD23, EXOSC7, INTS7, PTDSS1, CDCA4, SHCBP1, PI4K2B, COPS9, TMEM165, FAHD1, EMC6, SEC61A1, SNRPA, QTRT1, AP1S3, RAD50, NAT9, R3HDM1, DNAJB11, MPV17L2, LGALS9, SOCS4, PPIL1, MTA2, CDC123, PRELID1, MRPS35, TAF6L, CCT6A, FASN, MRPL23, GLRX2, SDHD, UFD1, RRP9, B4GALT7, TARS1, CMAS, PPM1G, ZNF593, IMPA1, CAD, NDUFC2-KCTD14, UBE3C, POLR2L, TYMS, RFC2, CCDC137, SLC25A5, BTBD1, ILF3, TRAP1, G3BP2, VDAC1, MRM2, COQ3, RTRAF, TIMM10B, PSMB1, NUP42, DIAPH3, LCMT2, COASY, CNP, COX7A2, ELAC2, CHCHD2, RPL26L1, HAUS1, DPAGT1, ATXN10, PSMD1, USP16, AURKAIP1, CHCHD3, OLA1, EIF2S1, TEX264, TDG, POP5, NME2, RBM45, VMA21, RABGGTB, RPN2, CLN6, TBL2, GTF3C6, WARS2, NUBP2, RPUSD1, ZNHIT2, BOP1, EBP, TMEM14C, MAIP1, ACY1, CLTA, PRORP, NDUFV1, NUSAP1, APRT, PFDN4, CNOT11, DLD, HINT1, PUS7, CTNNAL1, SNRPD2, NUP160, INTS14, SS18L2, CNPY2, EIF2B2, MRPL17, GOLIM4, NDUFA8, PINX1, NACA, PRPF31, MRPS9, TIMM17B, BRI3BP, SNU13, CDC27, SRM, GHITM, MYO19, TIMM8B, PFDN2, CLTC, ATP5MC1, FLAD1, SUCLG1, PTRHD1, SCRN1, DOLPP1, WDR41, CENPO, POLDIP2, NCAPD2, RPP30, MKI67, EIF6, SDHAF1, FUNDC1, RECQL4, PTRH2, RMDN3, UQCR10, NUDCD1, YKT6, HEATR1, MCCC2, ENSA, TRUB2, VBP1, HPRT1, HAT1, SCCPDH, CCDC124, SRP19, RTCA, MTERF3, PSMC3, ELAVL1, DYNLT2B, PARK7, TOMM6, TXNDC17, TMEM97, FBXO10, KIF15, ZC3H7B, API5, PDCD6, PRMT1, RBM34, EBNA1BP2, WRN, PDCD11, LRPPRC, NDUFS2, AP3M1, SLC7A6, RPUSD2, MRPL12, UBB, BLTP2, METTL2B, STOML2, TOE1, SLC25A15, TRAPPC3, AIG1, CFAP68, HCCS, DBN1, NCAPD3, EDRF1, SLC19A1, MED18, EMC8, PSMB5, PSMD11, MRPL50, TKT, DCPH1, TGFBRAP1, NOC2L, ATG101, MRPL14, KDM4A, ADSL, UCK2, YWHAH, SCRIB, OPA3, COX5B, FCRLA, CDC23, TSEN15, PEBP1, AP2M1, RNF168, UGGT1, RAB35, MRPL32, PPIA, SKIC8, NDUFA1, GFUS, PSMB3, AP3B1, TKFC, POP1, PDCD5, FASTKD1, ITPA, DNAJC30, NAA35, TAF9, GPN1, BTBD10, UBR7, MTHFD1, CPSF2, PSMA3, ME2, TBL3, PSMD3, TNPO2, MPHOSPH10, TOMM22, HSPA8, TIMM9, ANAPC11, SLC5A6, LRRC42, DTL, PRR11, CENPN, LETM1, TIPRL, CYB5B, HACD3, GCSH, FBL, NAA10, EIF3I, RBM3, EIF3G, SUV39H1, CPSF3, HMGCR, HNRNPC, FARSB, MRPS21, CS, ELP2, FAF1, LYRM4, OXLD1, ZCCHC9, DNAJC7, UQCC5, POC1A, ALYREF, NBN, SCLY, GNL3L, RBM15B, APEH, DDX49, LTAP1, IFRD2, DESI1, FBXW9, STX18, COXFA4, PRKAG1, MCRS1, BUB1, NIPSNAP2, HDGFL2, EMC9, DUS1L, GNPNAT1, ACAT2, IDE, ANTKMT, NDUFAF2, ERH, MELK, TUBB2A, LSM7, GOT2, KIFC1, MRRF, CD320, FEM1A, PSMD6, CDK2, SKP1, TACO1, COX7C, NUP205, MRPS14, EXOSC5, PRIM2, MRPS5, PLAA, CDK5, NAXE, RSL1D1, COA1, FOXRED1, PRDX3, ZW10, ATP5PF, IVD, PLK1, MRPS18A, ESCO2, COPS4, GFM1, ACBD6, STT3A, ERAL1, COA4, NAT14, EEF1B2, KARS1, CDCA3, EIF3K, PIK3R3, KATNB1, EDC3, SERBP1, RARS2, SEC13, CMSS1, METTL2A, NCLN, PSMD10, DPY19L3, CAPRIN1, MTX1, LSM2, NCBP2, PSMD13, RALY, SNUPN, EIF4H, NDUFA2, CTU2, NOP9, BOLA3, ABHD14A-ACY1, UCHL5, RBM19, MRPL37, PMPCA, DFFA, BUB1B, IDH3A, ATP5PO, MRPS24, RECQL, SIRAL1, DIMT1, DHX37, OMA1, BRCC3, ARFIP2, SARS2, RRP1, PUS1, ATP5IF1, RBX1, PRC1, ATAD1, IDI1, LDHB, NDUFC2, CPSF4, MICOS10, ARL1, TM7SF2, H2AX, PROB1, YARS1, RPUSD4, GCDH, NRAS, PSMA5, JAGN1, C1QBP, COPZ1, MTCH2, CENPB, ELOC, WDR46, PUM3, MXD3, NUP210, CMC2, POLR2E, HPS5, KDM1A, TIMM13, MRPL1, NOL6, CAAP1, RFXANK, NDUFS7, TSR3, CCT8, PSMC5, IER3IP1, RAD51C, C4orf46, ZNF22, BAG2, L3MBTL2, EIF3CL, ZC3H15, MDH1, CNOT10, RAD18, PLEKHJ1, YIF1A, LAMTOR4, AKR7A2, CHPF, EXOSC4, THOC7, TATDN1, ATP5F1C, GLRX3, INTS13, DHX29, CYC1, MBD3, TMEM14B, NDUFB7, FAABTP, KLHL23, DBI, AURKA, FADS1, TUBG1, SNRNP40, TARBP1, IGF2BP3, POLR2K, UHRF1, SDHAF4, NUDT5, HSD17B10, EIF3A, OGFOD1, GCN1, NSMCE4A, PDSS1, MRPS12, RAN, APTX, TTC27, PSMD4, POLR2G, UBTD2, ZNF367, PPP1CC, RAB11A, FASTKD2, VKORC1L1, MRPL24, PET100, PFDN6, SPHK2, PUSL1, SRP14, CENPW, POLR1H, ILF2, NOP14, MZT2A, PRPSAP2, PTGES2, MRPL20, COX17, CENPE, XRN2, SLC52A2, NOP10, EIF4A1, SLC25A46, RNF34, DPH5, SMPD4, ZNF598, PTPA, TTLL12, RTCB, TRAF7, C1orf122, DNAJC21, WDR75, SLC35F2, TOMM70, ASF1B, MMADHC, FAF2, UBAP2, ITGB3BP, COX6C, IPO13, HIKESHI, PSMB6, CADM1, YBX1, FTSJ3, GEMIN2, CENPQ, NDUFA9, COX5A, DARS2, TIMM23, TEFM, KIF23, COMTD1, MRPS27, ALDH9A1, SNX5, SDAD1, ATP5MK, POLA2, AKIRIN1, LRRC20, UQCRQ, URGCP-MRPS24, DMAC2, MRPL40, KLC2, TSLIG1, BECN1, PSMD7, MTHFD1L, GPS1, ATP5F1D, SF3B6, KLHL18, GTF3C2, RTF2, DPP3, MRPL45, MYG1, CHCHD1, CCDC47, SPAG5, SLC39A14, PFDN1, HSPA9, RPS7, CDC20, GLUD1, NPM3, SQLE, ALG1, NDUFB2, TMA16, DOHH, POLR2I, CCNC, CHKA, PCGF6, DHX35, DAP3, ODF2, PRPS2, MRPL28, ABCF2, EIF5B, ECHDC1, NDUFAF8, NMT1, THOP1, NSD2, FH, MRPL19, PTPMT1, LIMA1, KMT5A, POLE4, TCF19, DPH2, PSMA1, PMPCB, COPS2, TPGS2, ANAPC5, NDUFB8, REXO4, UQCC4, GATD3, NME1-NME2, NCDN, DLGAP5, CCZ1B, BLM, PDZD11, XRCC5, HDAC1, HAUS7, ACP1, POLD1, SCO1

Column: spectrum.04932-22-s0002.xlsx-cluster4-Unnamed_0
Genes (607): MAP1S, OAS1, CRIP1, PRXL2B, PKIG, WASHC4, SPIB, ZCCHC2, USP18, PLTP, TMEM154, HERC6, TRAK1, BMP2K, MICU1, UBAP1, SPHK1, KLK1, MET, SLC17A5, CCL7, EAPP, ACP5, MACROD2, TMEM176A, MCEMP1, CYFIP2, TBL1XR1, ZBTB40, CYREN, MYCBP2, TNFSF12-TNFSF13, MMP7, PLPP3, MPZ, SLC7A7, SHF, ABI1, SNX10, CD72, WASHC1, LTA4H, SYS1, SOAT1, TPRA1, BBC3, DERL3, TFEB, ZNF791, APOC2, ZNRF2, SPPL2B, FXYD2, RTKN, BSCL2, MAP4K4, C18orf32, OAS2, PARP12, ECE1, A4GALT, FAM89A, OAS3, TNFRSF13C, PLEKHB2, FAM32A, DTX3L, SLC50A1, INHBA, IFI27, CHMP7, TP53I11, SNX2, PKN3, AIDA, GSTT1, ECHDC3, RAB7A, HELZ2, PPP1R3E, SPTLC2, SESN1, PHF11, ANXA11, BANK1, IRAK2, ANKRD1, OAT, COL9A3, TMEM132A, FLCN, PDE7A, ZNF317, ADCK2, NFATC1, CCR7, SH3BP5, IFIT5, NCF4, FBXL3, G6PD, AP5B1, ACADVL, HERC5, HSH2D, TNFRSF12A, CD22, ITGA1, HNF1B, TMEM131, SIRT6, MROH1, TSC22D2, FCRL2, PARP10, TPCN1, TRANK1, TOX4, LAMP2, PRKCZ, ZC3H12D, LPAR5, SMIM29, ALOX12, GORASP1, PLA2G4C, PNKD, GALNT2, CD180, MSANTD3, GALT, FIG4, SGF29, ZNF256, HEXD, EIF4EBP3, TBC1D2, CTSL, FAM53C, TSPAN13, TNFSF13, MMP9, SMCR8, UBE2D1, ARL8B, ATP6V0A1, FOXO1, BCL11A, TOLLIP, SLC10A3, RIGI, SLC23A2, RSAD2, EPHX1, FAM20C, OSTM1, PLD3, PTPN7, PLD4, RCAN3, EXOC7, SLCO4A1, PIK3C2B, CA12, SEL1L3, CA11, TNFAIP6, CDK18, PDCD6IP, IRF9, SNX9, ANG, SETBP1, PGAM2, BASP1, GADD45G, SELENON, SIRAL2, POLR2A, SHISAL2A, HCFC1R1, CIITA, ZNF91, LIPA, RAB29, SYNGR3, FXYD7, C1orf115, TMEM138, IFI44L, ENDOV, MSANTD3-TMEFF1, GDPD5, TJAP1, CMTM7, GBA1, MS4A4A, PUM1, LY9, HEXB, SMAD3, ELK3, NSMAF, RENBP, POLR2J2, PRCP, LAMP1, IFNLR1, HLA-DMA, EDEM2, SLC6A6, PIK3CG, HEBP1, MMP14, TDP2, MTMR10, IL2RA, PPIL3, CPT1B, LARGE2, MGAT4B, SHISA5, ACAP3, CEP250, QSOX2, TAGLN, MYD88, SLC48A1, BLVRB, COX20, MSMP, MRNIP, WDFY4, PXDC1, ZNF875, XPC, OSGIN1, BEND5, LDLRAD4, ADARB1, INPP5F, ASB2, GDF15, SYNGAP1, AMPD3, BIN3, NOXA1, SP140, WWP2, SCAMP4, GPX3, NUBP1, MIA3, RGS16, EFEMP2, SH2B1, LASP1, EMILIN1, CCL18, MAPRE3, PGD, DMXL1, LY6E, IRF7, WDR19, ERV3-1-ZNF117, NUDT14, PLK3, TP53BP2, LTBP4, SLAMF8, ACP2, TOB2, ZNF646, STIMATE, CHI3L1, CMPK2, RHOBTB2, ZNF737, FCRL3, IFI44, BIN1, UNC93B1, DNASE2, SIAH1, BCAP31, ZNF274, ZFYVE27, SLC12A7, ZSCAN18, XAB2, SAMD9, SERPINB2, SMTNL1, SPATC1, HIVEP3, MANBAL, AHDC1, VAT1, ABCA7, APOE, RIPOR1, TLE3, TUT4, TINF2, RDH5, ZBED2, SIGLEC1, NIT1, DUSP4, ABL2, SLC29A3, PARP15, TMEM156, PHC1, CERCAM, HTR3A, MAF1, SERTAD1, TNFRSF18, DUSP10, ZNFX1, GGT7, PAPLN, ABRAXAS1, TREX1, LTBP3, CRIM1, KMO, H1-0, PARP14, ABCD4, MS4A1, IL1RN, EEIG1, PDE4DIP, CD79A, APOC1, FOXP1, DBNDD2, SKIL, TMEM176B, HLA-DOA, WDR81, CARD11, CYP27A1, TMEM222, LYL1, KLHDC7B, NR1H3, PCP2, ABHD14B, NDRG2, ASPH, PLEKHM2, REEP5, ZNF766, POU2F2, TMEM150B, KIAA0930, ATP2A3, ERV3-1, KLHL6, CLN8, VAV1, ADAMTS7, UAP1L1, MYO18A, DDX60, PPP1R14A, SERPINF1, IFIT1, GMPR, TPSB2, AP1G2, TNK2, TOB1, SRXN1, FAM177B, CD52, PBX4, ATP6V1F, SPINK1, CYBC1, GNPDA1, FCRL5, TTC7A, UPK3BL1, ELK4, RAD9A, ZNF627, SETX, CLEC2D, SAMD9L, LY96, CXXC5, ESR2, KRTCAP2, HLA-DMB, AMIGO2, PIM1, DCP1B, DPYSL3, PPFIA4, RASGEF1B, GNL1, LRRC32, PPP3CA, P2RX5, SLC7A11, SLC66A1, ACBD4, BTBD19, UBE2L6, FXYD6-FXYD2, TNS3, GNG8, CXCR5, BMF, RILP, IFIT2, NR1D1, ATPAF2, SELENOO, SPINT1, PARP9, TAF3, REL, RNASE1, MAN2B2, CEP68, HHEX, FNIP2, P2RY11, VMA22, CRIP3, MICAL3, RP9, FADS3, SLC43A3, MFSD12, TGM2, ARMH1, FCRL4, SLC1A3, OPN3, GIT1, HSD3B7, AMFR, SORBS3, LDAF1, RNPC3, POLD4, GM2A, HPS4, CREG1, DDI2, CLCF1, MX2, PLBD2, NCBP3, CRTAP, ITPR1, POLR2J3, TMEM123, LRRC37A2, RFTN1, RNF220, KCTD11, PLSCR1, SPSB1, LINGO3, KAT5, NUMBL, EPSTI1, TMEM150A, ZNF626, AGTRAP, BHLHE41, PALM2AKAP2, CYB5R1, SETDB2-PHF11, SESN3, CERS5, FAM107B, BCAR3, ZNF687, KIFC2, DPF2, CD83, CSF1, STAP1, NSMF, CCR6, DNAJC5B, TAMALIN, LOC391322, ATF3, C3, ZNF350, LPXN, IL11RA, HSD17B14, NIPAL3, IL6, OSER1, ADAMDEC1, TTC24, SRGAP2, IFITM3, EBF1, PCED1B, SQSTM1, PDGFA, LPIN1, IFI6, KCP, CLDN23, RTP4, LDB1, CNNM4, C6orf89, CCL2, GLA, WASHC3, NEIL1, ABRAXAS2, ZFYVE19, PINK1, FGD2, APOBEC3H, FTL, CAPG, CC2D1A, EMC3, DOT1L, TTLL4, TUBB6, ZNF117, PHACTR1, GPATCH8, H2BC5, CCDC28A, NEU1, ZFPL1, TNNI2, UBR4, DTNBP1, SHISA8, FAM50A, OSBPL8, SP110, CRY2, INAFM1, CYB561A3, AMDHD2, RAB11FIP4, MMP1, IST1, COMMD9, IFIT3, GSK3A, ITGB3, BEX2, GRN, DHX58, N4BP1, NRP2, SCARF1, ISG20, CAMKK1, LRRK2, LMNTD2, ABLIM1, CES1, LGALS3, GBGT1, BCOR, TENT5C, ITGB8, IL4R, XAF1, CLCN7, CAPN12, TM4SF19, BANP, SNX3, ZNF439, EIF2AK2, TRIM21, PMEPA1, LYSET, HLA-DPB1, TRIM56, FLOT2, CSTB, CPNE5, MRAS, GALNS, NINJ1, CCDC9, CEMP1, STX7, INPP5K, SBF1, JUP, ADAM19

Column: spectrum.04932-22-s0002.xlsx-cluster5-Unnamed_0
Genes (1222): MYC, TOMM34, NDUFAF5, RUVBL2, GART, TOMM5, BAZ1B, MARS2, TRIM37, RAD51AP1, AATF, SUGT1, HBS1L, PSMG3, PPAT, CDCA5, DDX52, MCM4, CENPS, NUP43, MED9, WDR77, FABP5, TATDN2, ACLY, PES1, NOCT, POLR2F, EEF1E1, ZNF770, MON1A, TOMM20, CDC45, GRSF1, ATAD3A, CDV3, POLR2H, RBIS, RXYLT1, RWDD2B, UNC119B, CLUH, PSMC3IP, MED10, CRLS1, PABIR2, POLR3K, TBCA, SFPQ, NDUFA5, FBXL6, DDX50, TMEM230, CISD2, EPRS1, MTHFD2, TRIT1, ORC5, KAT14, GDAP1, PITPNB, DDX27, MTRF1L, PTMA, DDX10, CCT2, PRIM1, TBPL1, HDAC2, MED4, RPP40, DEMA1, CD2AP, RAD21, MCM3, DLAT, UBAC1, ZCCHC17, AHCY, DRG1, GMNN, UTP18, BCKDHB, POLD3, HNRNPAB, ATR, RAVER1, GRWD1, CKS1B, CFAP298, PRMT3, NCAPG, LAGE3, SUMO1, DHX15, NFYB, DHX9, BARD1, PRMT5, DDX56, TIMM10, CCT7, AGPAT1, PLAGL2, ELP1, RNASEH2A, PTGES3L-AARSD1, TADA2A, WDCP, MIS18A, MRPL35, YY1, CTPS1, SCAMP5, MAPK12, SLC25A11, SUV39H2, DDX54, PKP4, TIMM17A, HNRNPF, ZC3HC1, POLR3E, YWHAQ, LAMTOR5, DAZAP1, SNRPE, SLC29A2, SUMO2, INTS8, PGAM5, SLC1A5, NTHL1, RAD17, ARFGAP2, ARPC1A, ENOPH1, G6PC3, NCBP1, COIL, NTMT1, COG2, INO80C, RIOK2, LAP3, SEPHS1, LANCL2, INCENP, XRCC3, SMC1A, ELP6, PBRM1, PSMB2, FANCE, SRSF9, RRM2, PIH1D1, GINS2, HTATSF1, ORC3, POLR1B, ALG3, CCDC51, UTP14A, MANEAL, CCNB1, MRPL51, SELENOT, LRRK1, AURKB, MMAB, GRPEL2, NOL11, POLQ, DDX1, PNP, EMC1, NAF1, TIMM21, CHTF18, CNOT9, ANLN, EXOSC3, POLA1, CHAF1A, POLD2, RSL24D1, CTPS2, SF3A3, DLG1, DIABLO, GINS1, CHAC2, UCHL3, ELP5, CDK1, KEAP1, SLC16A1, PNO1, PATZ1, PPRC1, GTPBP4, MALSU1, RCC1, DEK, SLC25A22, POLR2B, TGIF2-RAB5IF, MRPL30, ACACA, MSH3, TUBB4B, ARMC6, DDX20, APIP, SAMD1, KANK2, NXT1, CCT4, TOP3A, MRM1, ITGB1BP1, PSRC1, VPS35, DHODH, TCOF1, MAZ, HYCC1, TRIM28, SLC35H1, TCEA1, POLRMT, DBF4, SNRNP70, PARP1, ANP32B, HMGN2, NARS2, ORC6, XXYLT1, XRCC6, ECSIT, PSME3, CENPF, C15orf61, TMEM267, DTD2, NOM1, ATRIP, GAR1, SFXN1, SLC33A2, NDUFB10, CISD1, SSBP1, PLK4, NCAPH, TMEM161A, MCM2, QRSL1, DPY30, MRPL16, SNRNP200, RAD54L, PDSS2, POLR1A, TIMM44, LRR1, UBE2M, TMEM14A, PSMG4, SNRPB, SUZ12, GNL2, PYCR3, PHF5A, DHFR, PDCD10, TMPO, TARBP2, UBE2S, MRPL34, ZNF215, COX11, BRIX1, HDDC2, LSM3, SF3B3, GINS3, CNIH1, HMGB1, CLPTM1L, PRMT6, WDR89, CALM2, CENPH, EIF1AX, LARS1, MMUT, PCLAF, CCAR1, GSPT1, GEMIN4, AARSD1, C11orf98, CDCA7, MRPS22, RPP14, SS18, POLR2C, POFUT1, CYCS, EI24, HS2ST1, WDR76, ZNF428, SPC24, C12orf43, TYSND1, RANBP6, LIPE, RUMY1, SGO2, PUDP, C8orf33, POLR3A, TUSC2, XTBD1, ZPR1, EIF3J, NDUFA12, CHD4, RRBP1, BRCA1, FAM111A, ZNF544, MSTO1, MIS12, PAIP1, BYSL, XPOT, ERCC6L, RFWD3, SUGP2, SHMT1, CSNK2A1, SRSF7, KLC1, PRPF40A, SMIM15, CKAP5, SLC71A2, HIRIP3, TST, KPNA2, SYNCRIP, SRSF1, ARL14EP, PPID, H4C3, RNASEH1, SPRYD4, ABCE1, ZWILCH, EPM2A, NUP107, KHSRP, AKAP1, HEATR3, CUL3, FSAF1, HNRNPR, ALDH16A1, POLR1C, HSPD1, POGLUT1, NME1, METTL16, HMGCS1, ACTR8, RAB5IF, DCXR, TIMM50, TP63, TK1, DTYMK, COMMD4, CFAP20, PKMYT1, NDC80, HSPA4, SPDL1, PSMB7, ICMT, RRAGA, EIF4EBP2, POLR3G, RFX5, DNAJC11, CKS2, EWSR1, HADH, THEM6, BORA, NAT10, CEP20, RRP15, EXOSC9, ANAPC1, MYBL2, GFM2, PMF1-BGLAP, MRPS10, XPO1, GTF3C5, FUBP3, EIF3B, SLBP, MCM10, WDR36, DDX19A, URB1, SURF2, POLR1G, LTV1, CLPX, HSPA14, TARS2, PIGX, DDX21, WDR18, RCCD1, RRP36, DCAF12, HMMR, PHF6, ZRANB2, PSMD2, AFMID, AFG3L2, PSPH, NAA15, HNRNPA0, PRKRA, PDF, TAF4B, RPIA, SMIM7, DDX31, DCAF1, EEFSEC, MRPL4, CLSPN, MCCC1, NUDT21, LAS1L, SNRPC, TMEM201, NEDD1, EIF2B1, TROAP, MCM6, UPF3B, NDC1, UBLCP1, EIF2B3, NABP2, MAT2A, TSFM, NEURL4, PHOSPHO2-KLHL23, PDCD2, GADD45GIP1, NUDC, PSAT1, NHP2, ESPL1, PTTG1, PRADC1, COA7, E2F8, BAP1, HNRNPA2B1, PUF60, VRK1, GPSM2, SUCLA2, PIGU, MRPS26, ZNF804A, SRSF8, TRMT10C, GTSE1, CDCA2, UTP6, UBA5, DDX51, UBE2C, CCNA2, TOMM40, MCUR1, CRCP, RWDD4, MATR3, SKA1, MTRFR, HNRNPM, PRDX1, C17orf75, SYAP1, RCC2, ALG8, THOC3, ESRRA, TEX10, CCDC34, MCAT, MAST2, ATXN7L3B, HNRNPA3, UBE2K, HSP90AB1, BLCAP, YRDC, OGDH, RRN3, TFAM, SRR, LMNB1, PWP2, PIK3R2, STAU1, MRPL46, MRTO4, GTPBP3, BLMH, GOT1, RNF26, COPS3, UBE2V2, STRAP, CENPI, RPP38, PPP1R8, CHEK1, PSMC6, TTK, SLIRP, NDUFB3, HDGF, ATAD3B, UBE2T, PNPO, NAA20, LARP4, MTAP, GGCT, PPIH, UQCC1, NOL7, CHUK, TSEN2, TWNK, AHSA1, CENPM, MYEF2, NAE1, SPTSSA, VPS4A, TPMT, GTF3C4, PSMA4, VTA1, PAICS, MLLT11, PYCR2, SMC2, HAUS2, RBL1, EIF3C, LARP1, LBHD1, CCNF, CKAP2L, FDX2, FOXM1, FAM111B, SNAPC5, HMGB3, DDX28, AAMP, PYM1, USP14, RRP7A, MARCKSL1, FUS, FEN1, RSRC1, SLC25A33, DONSON, CENPX, EBPL, MED7, CPTP, SNRPD3, PRPF38A, SSB, PFAS, MRPL3, TRIP13, SNRPA1, DNMBP, SMC4, EMG1, MRPL49, POP7, PELP1, YEATS4, SRSF6, NIF3L1, TSLIG3B, CETN3, MRPL48, TM9SF2, HSPBP1, MTREX, URM1, NET1, DR1, ABCD3, KPTN, SRP9, MRPL22, ATP2A2, SASS6, ARMC1, TRNT1, DHX30, CSTF2, DYNLL2, NDUFS1, ESF1, THAP7, MRPS34, ANAPC13, ATG5, RPF2, SRPRB, RUVBL1, UQCC6, OBI1, LRRC47, PSMD12, TIMMDC1, GLRX5, DCTPP1, C9orf40, TRMT61B, SREK1, PCNT, NDUFAF1, DENR, COG8, SF3B4, TCERG1, CENPU, NR6A1, PRDX6, ANP32A, PGM2, MLLT1, CDC7, NOP2, GNB1L, PAK1IP1, ARHGAP11A, ZMPSTE24, PSMC2, ARL6IP1, PLCL2, MRPL38, POLE, KPNB1, SRSF10, PPP2CA, IGF2BP1, DEPDC1B, ATP1B3, ANAPC7, AAR2, NOP56, UTP3, ERI3, SWI5, LYRM7, GEMIN6, STIL, RPA2, GSTP1, URB2, RAD51, HRAS, IPO4, TIPIN, NOL12, GANAB, KNL1, CDC6, FAM81A, YARS2, ADISSP, ATP6V0E2, TIMCC, TRMT5, GUF1, ROMO1, XRCC2, CBX5, DDX39A, HNRNPL, CEBPZ, TRAIP, ARMC10, CCDC43, URI1, AIRIM, CCDC138, HJURP, HMGN3, SELENOI, GEMIN5, CHERP, TRIM59, AMD1, CCDC86, GSS, ATAD2, IPO9, C11orf58, YWHAG, CENPV, CELF1, HINT2, SMARCAD1, KHDRBS1, MYBBP1A, SENP3, NUP88, UTP20, PITHD1, CEP83, HDHD2, UTP4, ABT1, ZMYND19, SETD6, HNRNPU, PCCB, MND1, POLR2D, MTRES1, RLIG1, ARL5A, POLR3F, FKBP1A, PEMT, RALBP1, NKRF, PA2G4, MFAP1, NMRAL1, SNRPB2, MRPL18, CSTF3, WDHD1, NUP155, TRMT2A, NDUFAF4, RRP12, TGDS, FAM216A, METTL1, NMD3, MTOR, MED27, QTRT2, NDUFAF3, METAP1, NSUN5, DIS3, PPP2R2A, RFC5, MRPS18B, MRPS7, POLR3B, DCAF17, SKP2, OPA1, TEDC1, RBM27, HNRNPK, JMJD4, PCYOX1L, TOP1, SNRPD1, PNRC2, FAHD2B, PDHX, UMPS, PDE12, MRPS17, AGL, TIMM22, RAD23B, FTSJ1, COMMD8, TSR1, SLC38A5, CIAPIN1, SDHA, TUBA1B, SSRP1, PABPN1, UNG, PSMG1, DNAAF10, EZH2, FAM133B, NFS1, GATC, LSM10, WIZ, TUBA1C, KNOP1, GTF2H4, GMFB, TMEM147, ETF1, TMEM131L, NDUFC1, NTAQ1, PSMD9, SPC25, DNAJA1, AIMP1, CEND1, PHB1, SELENOF, MAGOHB, EIF4A2, MRPL2, CSE1L, U2AF2, GSTZ1, DDX18, HMGN1, PDHB, PFKM, ADIPOR2, LRFN4, DDIAS, TUBGCP5, NUP133, WEE1, LSG1, ELP4, NOP58, BIRC5, CDCA8, HNRNPD, GATD1, NR2F6, GMPS, TRAPPC2L, ARL2BP, RPN1, TRUB1, DDN, WDR43, GTF2H3, COPS6, MMS22L, NONO, APOO, MTPAP, HMGB2, G3BP1, SEH1L, EIF4A3, DDX46, RPAIN, NDUFAB1, TRMT61A, SBNO1, TGS1, COPS7A, CLPB, ZNRD2, RFT1, RBM12, RBBP4, ATP5MF, MSANTD4, ECI1, SACK1D, THG1L, MRPL13, PIGW, GNPAT, RANBP1, CDK4, ZWINT, DNAAF2, BANF1, MORF4L2, AUNIP, ZBTB35, COPS5, PDCD2L, MRPS28, TMEM177, SNRPG, COX15, PDXP, COPG2, PPP4R2, IDH3B, FARSA, TRIM27, DKC1, TPRKB, USP39, KIF11, DNAAF5, TIMM8A, PIN1, PTGES3, ERCC1, IPO11, ACADM, PAFAH1B3, MCM7, DMAC1, HSPE1, TMEM183A, NASP, TMEM203, SMARCD1, NIFK, SLC27A4, STARD7, MTA3, ACTR6, PRDX2, SF3B2, IPO5, ILKAP, MMACHC, ANP32E, TMEM223, MRPS23, MRPL15, OIP5, WDR12, GTF2I, MRPL36, DNA2, AIMP2, CDC25C, TGIF2, PCNA, OTUD6B, STEEP1, COMMD10, DUSP12, CSTF1, UTP15, RBBP8, CDK2AP1, HMGA1, CACYBP, NDUFB5, PAAF1, PRPF4, RPA3, IARS1, UBE2E1, MPLKIP, SAE1, MLH1, UQCRC1, DROSHA, ZNF207, KIF4A, MIEF1, COPS8, DNAJC2, CCT5, SRSF3, DUT, BCS1L, SH2B2, TAF2, SRPK1, RBM28, RBFA, TMX1, KIF18A, PHAX, KIF2C, SMARCC1, ADI1, AAGAB, PTPN11, GLMN, RDH14, NDUFB9, TFDP1, LARS2, COQ2, RHBDD3, PDHA1, LRRC59, NOL10, DSCC1, LRBA, NOAZFP, CBX3, ODC1, TMEM186, TRAPPC13, ASF1A, CDC25A, TSN, KGD4, ICE1, SCD, MRPL47, USP13, STIP1, EIF4G1, U2AF1, AARS2, TEDC2, SPINDOC, MEN1, ANKRD46, EXOSC6, FANCD2, NUCLEOLIN, DNAJA3, H2AZ1, SMYD5, MRM3, CIP2A, SNRNP25, MLST8, KIF14, WDR4, LIAS, WRAP53, METAP2, POLE2, ZNF511, MTX2, BCCIP, LSM5, MRPL52, TTL, TARDBP, UBE2J1, PRPF19, FUBP1, ABCF1, KPNA4, UBE3A, TNPO1, SET, NEK2, TAF13, UQCRB, CSRP1, GPN3, MSH2, GRPEL1, RANGAP1, CDK12, RMND5B, TUBA4A, MRPS30, MRPL21, ATL2, SMC3, RPL7L1, DPM1, MCMBP, EIF2S2, DRG2, RNF7, EIF5A, DNAJC9, BCL2L2-PABPN1, KIF22, MAD2L1, EXOSC2, MRPL42, CAND1, CENPK, NCAPG2, TXNL4A, SKA2, FBXO5, WDR3, SYNC, RRS1, MAGOH, LRRC58, TRMT6, CARS2, RIOK1, SHLD2, KNSTRN, KIF18B, TAF15, NUF2, TTC4, AASDHPPT, TACC3, RBBP7, WDR62, NUP35, SUPT16H, H2AZ2, MYB, PRKDC, ATP5F1B, HSPE1-MOB4, KPNA3, ACAD9, TCP1, SOD1, TIMELESS, GLO1, KBTBD4, RACGAP1, PPP5C, LYPLA1, PGAP2, MRPS25, COX6A1, TUFM, PRPSAP1, THUMPD3, TMX2, RBM14, XPO5, EYA3, NSMCE1, TOP2A, MIX23, UBE2G2, MAGEF1, NSUN2, STMN1, SGO1, PAM16, PRPS1, ASPM, CPSF6, SURF6, PNPT1, MTFMT, HMBS, SRP68, SGTA, GPATCH4, CCT3, YWHAE, PARL, MVB12A, SAC3D1, AVEN, FASTKD5, NDUFS6, PREB, SUPV3L1, NOLC1, AGPS, CHCHD4, ADH5, SENP1, HELLS, FANCI, MECR, SRSF2, DEPDC1, NAP1L4, TOMM40L, SMARCA5, FIZ1, HSP90AA1, UTP11, ANKRD54, SRRT, AK6, MRPL58, SNRPF, YTHDF2, SLC25A32, EIF2B4, ALDH3A2, RPA1, LIG1, MTIF2, NIP7, COP1, ELOB, LBR, UQCC2, RRP1B, LONP1, TMEM106C
